Paper: PMC13658162
Gene lists read by software from the paper's tables and supplementary files (Rummagene). Names were converted to human gene symbols, whatever the organism studied; row order is not kept.

Column: Table1.xlsx-Difference_fold_changes_1_5-Unnamed_1
Genes (780): VMP1, MED4, VAC14, ADRB2, AGR2, SPATS2L, RPS28, GOLGA7, DTNBP1, ANKRD16, GPATCH4, C19orf53, CARMIL1, NASP, PTMS, SPN, SPATA1, IRF7, ZNF121, RARS1, LACTB2, RABGGTB, MFGE8, SNX22, HTATIP2, GBP5, C8orf82, NOSIP, FLI1, SERPINB9, GADD45B, KLRD1, IL6ST, NKG7, ANKUB1, LY6E, DTHD1, PLEKHF1, FBRS, MIGA1, NAA38, C19orf44, THOC7, FTSJ3, SNRPG, TBC1D31, BORCS5, RARS2, CCDC150, SPCS1, WAS, EIF2AK2, ALAS1, ADAP1, ZFAND1, ABI3, RIPOR3, NSA2, P2RY12, DDX56, SYCP2L, DPY30, STAG2, RAB11A, FCRL5, IGFBP7, CNPY4, MT-CO2, RPL5, KMO, MLLT3, BCL2, RPL34, PTGDS, DIPK1B, SPIN1, AFG2A, TPRKB, UROD, RPL37, DCPS, RPL22L1, RPL36A, RAP2A, GNPTAB, GSTM1, NOL7, ZNF235, ERCC1, C11orf65, RPA2, EYA1, CFAP73, PSME2, HLA-C, HERC2, LRIG2, CHCHD3, FAM156A, RABEP1, RPL30, TPM2, TRIM69, TESMIN, GNL3, DDX51, GPR137B, ISOC2, ATP5MJ, TCL1A, EIF4A3, IL32, HNRNPH1, MAP3K5, LSM10, CD3G, LCT, H1-4, RHOC, SCN9A, C1orf21, CEP350, SMC4, RPL23A, WDR91, H1-2, RBP2, ASB7, UBA2, CHSY1, WDR19, CCL4, KCNQ5, NR2C2, FCRL3, B4GALT3, SOCS3, KLRC1, TAF1C, SMARCAL1, FBLN2, RPS5, TP53I13, ZNF331, HBS1L, MAPRE2, CCL5, YBX3, THG1L, NUP50, TAPBPL, HOPX, HLA-DPA1, PIN4, RNF157, RC3H2, RBBP7, TNFRSF1B, ZNF600, MAST3, PLEK, TXN, MED12L, CCL3, PTPRE, TSHZ2, SMCR8, CNTNAP2, ZFP36, CBX5, SH3BGRL, IFITM1, COL26A1, MRPS10, ATG10, CAPZA1, UPK3A, TMEM60, CDKN1A, ITM2A, A2M, HMGA1, TEX14, SIPA1L1, COG1, LAIR2, RBBP4, CD160, MRPL58, KRT5, ZEB2, CCDC28B, SMNDC1, SNRPB, CD1C, PLAC8, CYBC1, OVOL2, ATP5PF, PRORP, ATP6V1G1, TENT2, KLHDC4, STAT4, CCDC88B, DYNLT1, SLFN12L, BRI3, GZMA, CENPU, MT-ND3, CDK11B, MYNN, PTPRS, MRPL1, RPL11, MCM5, DDI2, PNOC, SAMD9, GCFC2, ZNF780A, S100A4, BTD, GYPC, KTN1, ATG16L2, ITSN2, SYNGR1, UBAC2, ZNF566, YES1, SH3BGRL3, UTS2B, KLRG1, AIRIM, SLC35A3, MT-CO1, TMEM256, RRP12, ARNT, U2AF1, ITGB7, RBM41, METAP2, HEXIM1, IFITM2, HEXA, NDUFB4, TMSB10, MRPL36, RAD9A, GUSB, OSBPL2, GPS1, FAM32A, TSR1, DIPK1A, ARHGEF1, SEC61B, PGD, VAMP3, RPS8, NMT2, DCAF13, MCTP2, RPS18, HCLS1, METTL26, SRP14, GART, CD300A, GRN, OSTF1, SUV39H2, SUPT3H, FNTA, TP53TG5, RAB5A, COL18A1, ITFG1, PPWD1, RPL31, MYL12A, FAU, ZNF682, BANP, GLIPR1, MS4A4A, SP140, CARD16, ZCCHC17, EIF3M, IFT22, MSH6, EPN1, CCDC183, MYBL1, PDP1, BEST1, TBC1D32, SETD1B, HNRNPA0, TMX1, RPS7, XCL2, AKR1C3, SYNC, FRS2, TTC19, MAPDA, TMEM248, SMAD2, PLCE1, CD2BP2, LDLRAP1, ATP9B, SOX4, EFHD2, NPM1, SMARCB1, C1orf216, SLC25A42, COMMD9, SCAI, MCM7, CYFIP2, RPL27A, RPL10, RPS12, SNRPF, PPP2R5A, NFATC3, P2RX5, PARP8, PRELID3B, BTN3A2, ACAT2, RPL7A, RAD51AP1, TMA7, GAPT, DCAF10, COX5A, CD247, OXCT1, ZNF34, FMNL1, TRIM25, ADTRP, RABEPK, COX7B, SEC61G, KCNQ1, ALOX5AP, CCDC90B, INTS6, RPS13, R3HDM2, TCTN1, SPON2, IRF4, NFATC2, ZBTB25, GCSAM, MACROD2, NOP58, BUB3, ETV3, RPS27A, RPS6, ZNF639, TRA2B, CST7, HCCS, PYHIN1, RPL23, JADE1, SPMIP2, NDUFS8, PLA2R1, KLRC3, INPP4A, TBL3, UPF3B, GLS, ANKIB1, IGBP1, TSN, MDM4, TYROBP, RPS2, ZNF766, MFSD11, SYNE2, TRAM1, DBI, GPANK1, DUT, IFITM3, PPA1, IFI35, FAM177B, NACA, LAIR1, RPS3, HLA-DPB1, CTSC, MSL3, RPL24, CD300C, ZNF438, KLRK1, FCGR3A, AP4S1, THAP6, CASP1, SH2D2A, CCL4L2, ROR1, LAMA2, PCCA, ABCC11, G0S2, ACSS1, RPS11, INSL6, WDR55, TMEM101, SND1, PLAAT4, SESN3, CEP63, CNST, CHCHD2, RNPC3, OXSM, GCC2, RPLP2, HLA-DQA2, APMAP, PLAG1, TUG1, RNF126, SCOC, SLC25A6, TAX1BP3, H1-10, KIR3DL1, ZBED11, RPA3, ISG15, TTN, IFI16, BAZ2B, MRM3, MYBPH, HSPBAP1, PARP16, FIRRM, AFG3L2, IREB2, RPL13A, CXCL16, C12orf75, DEF8, PDGFD, PTPN22, CX3CR1, MEAK7, RPL22, KIR2DL1, RRP36, CRTAP, HEMK1, MRPL57, RPL3, SAMD3, PPP5C, HNRNPD, RPL10A, NPIPB5, S100A8, RPL35, NUP205, ACTG1, STAT3, RABL6, ARPC1A, MTRFR, RPL37A, CCT3, PLCB1, HIPK1, C1QA, ITGAX, GNG2, C5orf58, TTC38, H1-5, HAUS4, GMEB2, RPS24, MBP, NDUFAF5, UEVLD, ZNF398, ACTN4, TM2D2, PGS1, IGFBP2, DLEC1, RPL39, THBS1, YTHDC1, ARMH1, PRXL2C, SPIDR, BHLHE40, POLD3, VAMP2, HLA-DOA, ACBD6, CPSF7, SUSD6, FAM177A1, DNAJB12, SCT, TMEM184B, S100A9, ATP5ME, CCR9, CACNB4, FRMD4A, ITPKB, RPL7, MT-ND2, LYPD2, PINLYP, TSPAN31, RPS21, SMIM20, SLC26A5, CALCRL, GZMB, FGFBP2, CYYR1, TPP2, SUPT6H, INSYN2A, IL18RAP, RPS29, RIC8A, COA1, GOLGA8B, MFHAS1, LSM14B, SRGN, RPL6, UBE2R2, SLC1A3, ZMAT3, ANXA4, PRF1, NRDC, CYTH1, SMIM19, HLA-DQA1, TRMT13, LLPH, MRPS2, AGA, S100A6, SYNE1, MT-ND6, ZSCAN12, RORA, NR1H2, DELE1, HDAC10, XBP1, ZNF211, GZMH, USP33, LILRA2, SNX32, SDK1, TCF25, UBASH3B, CDC14A, EEF1B2, EID1, SSRP1, CBFA2T3, PKD2L2, FXYD5, UQCRC1, NAA50, SASH3, LONRF1, ZBTB16, PI4K2B, MMP23B, CEP83, TEX10, EDC4, LAPTM5, RPL18, FAM81A, CLPB, RPS26, NAP1L1, HBB, SAMD12, PRDM1, CLN6, IGFBP4, CD81, ANKRD36B, SLC3A2, MOGAT1, SYTL3, RRP8, DNASE2, NAT10, GPM6B, GCSAML, ZNF814, RFTN1, GATM, P2RY6, PDE5A, HSPA13, PRRC2C, GKAP1, CD69, KLRB1, CTSW, MCM6, NRCAM, NUP107, GOLGA4, ANGPTL1, LDB1, ALDH3B1, ZNF546, APPL1, COQ7, MXD4, CHRM3, GSTP1, SPTSSA, CHRM5, YBEY, GALNT3, TBX21, TUBA1C, CISH, SYPL1, ENSA, SKAP1, DUSP2, MARS2, CLNS1A, MLH1, ZNF506, TVP23A, PRKACB, MT2A, PRR14L, RPS3A, PPARD, AIMP2, MED30, CCNL1, KCTD13, PEX39, CYP3A5, NDUFA11, CHST10, EPM2A, ZBTB24, RHEX, METTL5, RBMX, SLC38A4, NAMPT, HNRNPA1, NRDE2, OFD1, RBM28, CALU, CFAP68, CDCA7L, ZC3H15, CDK6, MX1, GSTZ1, PITPNB, FHIP2A, SH3D19, SH3BP5, S1PR5, ARFIP1, RTN3, TRIM44, EME2, HELB, NLK, RUVBL1, ADGRG1, C1QB, UQCC5, RBM27, TGFBR3, SLC5A3, ZNF701, GNLY, SRP9, LPCAT1, RPS4X, AHCY, DBN1, ZNF787, TAF15, LAG3, PRB1, SCRN1, EPM2AIP1, DMWD, RNPS1, S1PR4, SPATA6, MAGED1, FAM185A, PROX2, FILIP1L, ANTXRL, F13A1, ARRDC3, CCNG1, KIN, PRSS23, PPP2R2B, MZT2B, CCT8, GPR183, C12orf76, LAP3, XPO6, KLRC4, FAM53B, CD38, RPL36AL, BTF3, MT-CYB, CCDC82, PI4KB, TSC1, OST4, COMMD6, PKIG, HSD17B11, POMP, JUN, PELI2, MAP1A, UCP2, NR4A1, TRIM5, GPR65, VRK2, PRR5, GRPEL1, SRRM5, ATP11B, PPID, NDUFA6, LGALS1, HLA-F

Column: Table1.xlsx-Difference_fold_changes_1_5-Unnamed_7
Genes (297): GCSAM, BASP1, SLAMF1, ZMAT4, MPG, WTAP, RRAGA, GNG5, HSPB1, IFI30, RNF213, YPEL2, GALNT2, EEIG1, PRKCA, KDM2A, SERINC5, CYB561A3, ARHGAP15, MYC, RASD1, C12orf57, SIPA1L1, CDK19, STK3, ATP5F1D, MAP3K1, DGUOK, ITM2C, RASGRP2, XRN2, CFD, CD8A, XCL1, SQSTM1, RUFY3, AFF1, STX8, LCN8, FCN1, TENM4, ANKRD17, PSMB3, KLF6, CD27, CCM2, CD48, TKT, KDM1A, CRIP1, MAL, CYBA, FUT7, LTA4H, HERPUD1, TMEM176B, UBAP2L, ARID5B, SERPINB9, CDK2AP1, DNASE1L3, SLCO3A1, CXCR4, PLXDC2, IL7R, DNAJA1, NUCB2, ADK, MBNL1, TLN1, UVRAG, RBM6, LDHB, TC2N, CCDC88B, TOMM6, WDR7, CRIP2, AP3B1, SPINT2, BTG1, TBXAS1, DUSP1, KLRC3, KLRC2, RTKN2, RBM38, YTHDF2, S100A11, EMP3, PLP2, PLCB1, ARIH1, PLXNA4, PBRM1, DENND2B, GTF2F1, LGALS2, PCSK7, UST, MCM3AP, GAS7, ATP5MC2, NME2, S100A10, SDCBP, MT-ND6, CASK, TSPAN14, HLA-DQB1, S100A9, HGSNAT, ETV6, GSTP1, DSTN, CBFA2T3, CD8B, HLA-DRB5, WDFY2, AKT3, HBB, TSC22D3, NEMF, TPR, STX11, JTB, KCNAB2, CD4, CELF2, MRPL33, CAMK4, NDUFB9, NOSIP, NELL2, HMGN3, SAFB, KMT2C, SP1, ZDHHC2, NT5DC4, P2RX5, VOPP1, UBE2E2, GZMK, ACSL1, PNPLA2, RALGDS, PTGDS, TRPS1, ARHGAP5, PPDPF, GDI2, TSPO, MYOM2, CD81, ANXA1, LEF1, COTL1, SELL, SYPL1, AP2S1, HERC4, TBC1D4, CTSS, TOR1AIP1, IKZF2, IGF2R, LTB, CXXC5, RPS16, PLEKHD1, NCF1, AKAP13, TMEM134, ANAPC11, SEC11C, VAV3, PRPF38B, RELB, ILKAP, RHOA, FOXO1, CHTF8, GAPDH, COPE, SAT1, ZEB2, CALM2, MT-CO2, RCAN3, WDR83OS, TNFRSF18, VSIR, CTSZ, PTPRC, CD2, TALDO1, KDM6A, LSM7, CAST, MALT1, PALM2AKAP2, HECA, RHOG, CMC1, ATP5F1B, IER3IP1, MACF1, MBD5, CARD11, CXCR3, CAPZA2, PICALM, ZGPAT, ZFP36L2, BACH2, MAN1A1, GOLPH3, ENOX1, PDE4D, PPIA, CPPED1, TCF7, UBR2, NT5C2, CD74, HLA-DMA, TICAM1, VIM, FOS, MAML2, RB1, ATXN1, RHOB, MRPL24, GNLY, BACH1, NDUFAF8, NFAT5, ATM, TAF11, ZNF683, BIRC6, VCAN, SAMD12, HSPA6, LPP, PSAP, HSPA8, KLRC4, COG5, CEBPD, IRAK3, CISH, SIRAL2, NAA15, STK17B, CD7, SPRY2, IDO1, YWHAE, PLD3, IKZF1, MEAF6, NDUFAF3, PTGER2, LGALS1, PHYKPL, GLTP, FUS, TNFRSF1B, PLEKHM3, ARPC1B, SUB1, TNFSF12, MT-ATP8, JUNB, DPYD, RALGPS2, RER1, FTL, S100A6, LYZ, S100A8, SCIMP, AHNAK, LSR, EAF2, CLDND1, TMEM176A, HCK, NFKBIA, HNRNPC, ACTN1, ARID1B, SIRPG, S100A4

Column: Table1.xlsx-cell_type_classified_markers-Name
Genes (38): CD38, JCHAIN, CRIP2, PPBP, CD34, MAF, MS4A1, CD68, CD3D, CCR7, TCF7, CXCR5, CD8A, FCGR3A, CD8B, CD3E, CD14, LILRA4, GNLY, LEF1, HLA-DRA, SELL, CD1C, CD4, CD40LG, CD3G, NKG7, ITGB3, CD79A, CLEC4C, TCL1A, FLT3, FOXP3, KLRD1, PF4, AIM2, FCER1A, CD79B
